Paper: PMC11146591
Gene lists read by software from the paper's tables and supplementary files (Rummagene). Names were converted to human gene symbols, whatever the organism studied; row order is not kept.

Column: Supplemental_Table_S2.xlsx-Supplemental_Table_S2-Unnamed_7
Genes (859): ABAT, ABCC8, ABHD11, ABLIM3, ACADSB, ACKR3, ACMSD, ACOT1, ACOT11, ACOT4, ACOX2, ADAM15, ADAMTS15, ADAMTS8, ADCK5, ADIPOR2, ADRA2C, ADSS2, AFF3, AGGF1, AGO2, AGPAT2, AGR2, AGR3, AIF1L, AKR1B10, AKR1E2, AKR7A3, ALCAM, ALDH3B2, ALDOA, AMZ1, ANAPC11, ANG, ANKRD13B, ANKRD30A, ANKRD40, ANTXRL, ANXA6, ANXA9, APOD, AQP11, AQP5, AR, ARC, AREG, ARFIP2, ARFRP1, ARHGAP44, ARHGDIA, ARHGEF10L, ARHGEF2, ARHGEF38, ARL4D, ARNT2, ARRB1, ARRDC1, ARSG, ARTN, ASB8, ASCL1, ASCL2, ASS1, ASTN2, ATL1, ATOSA, ATP13A5, ATP1B1, ATP5MC2, ATP6V1B1, ATP7B, AZU1, B2M, B3GNT3, B3GNT5, BAG4, BAIAP2, BAIAP3, BARX2, BATF, BCAM, BCAS4, BCL11A, BCL2, BCL2L1, BET1L, BHLHE40, BIN3, BLACAT1, BLMH, BLOC1S4, BLVRA, BMPR1B, BOK, BOP1, BPIFB2, BRD3OS, BTF3, BTG2, BTRC, C11orf91, C14orf132, C17orf58, C19orf33, C1QTNF2, C1orf115, C1orf116, C1orf21, C22orf23, C3orf52, C5AR2, C8orf76, C9orf152, CA12, CACFD1, CACNA1D, CACNA1H, CACNA1I, CACNA2D2, CACNG1, CACNG6, CALML5, CALY, CAMK2N1, CAPN8, CAPN9, CARD10, CARD9, CBX2, CBX4, CBX8, CCDC125, CCDC158, CCDC170, CCDC25, CCDC32, CCDC40, CCDC82, CCND1, CCNO, CCNY, CD82, CDCA7, CDK9, CDYL2, CELF5, CELSR1, CEP170, CFAP184, CFAP45, CHAD, CHCHD5, CHKA, CHN2, CHODL, CHRD, CHRM3, CHST10, CHST2, CHST3, CHST8, CIB1, CIMIP2C, CISD3, CISH, CLDN3, CLEC3A, CLPSL2, CMBL, CNGA1, CNKSR3, CNTN6, COA3, COG1, COPS8, COPS9, COQ4, COX6C, CPAMD8, CPEB2, CPLX1, CPPED1, CRABP1, CRACR2A, CREB3L1, CREB3L4, CRIP1, CRISP3, CROT, CRY2, CSRNP1, CST11, CST5, CST9, CTBP2, CTDSP1, CUEDC1, CWC25, CXXC5, CYB561D2, CYB5A, CYC1, CYP27C1, CYP2B6, CYP2F1, CYP4X1, CYP4Z1, DACH1, DAD1, DCAF10, DCD, DCLK1, DCXR, DDHD2, DEGS1, DEGS2, DHRSX, DHX58, DIPK1A, DIXDC1, DMKN, DNAH5, DNAJC12, DNAJC22, DOK7, DOLPP1, DPM2, DRC3, DSC3, DTNB, DUSP5, DYNLRB2, EAPP, ECI1, ECI2, EEIG1, EFCAB6, EFCC1, EFHD1, EFNA3, EFNA5, EFS, EGF, EGR3, EHF, EIF1, EIF4E1B, ELOVL5, ELP2, ELP3, EMC3, ENTPD2, ENTREP1, EPN3, EPS15L1, ERAL1, ERBB2, ERBB4, ERGIC1, ERLIN2, ERVK3-1, ESRRG, ETNK2, ETV6, EVA1B, EVL, EXOC6, EYA2, FADS2, FAH, FAIM2, FAM110B, FAM135B, FAM167A, FAM174A, FAM174B, FAM178B, FAM184A, FAM20C, FASN, FBLIM1, FBN3, FBP1, FBXL7, FBXO7, FCGRT, FCN2, FEM1C, FGD3, FGFR1, FHL2, FLNB, FOXA1, FOXC1, FOXN1, FRMD8, FSIP1, FUNDC1, FUT1, FUT8, FYB2, G6PC3, GABRB3, GABRP, GALNT2, GALNT6, GASK1A, GASK1B, GATA3, GATA5, GDF5, GFRA1, GFUS, GGT1, GHR, GIPR, GJB1, GLI3, GLUL, GLYATL2, GNG4, GOSR1, GPER1, GPR157, GPR160, GPR39, GPRC5A, GPRC5C, GPS1, GRB7, GREB1, GREP1, GRIA1, GRIK3, GRIK4, GRIN2D, GRINA, GRPR, GSE1, GSR, GSTM1, GSTM3, GSTZ1, H2AC11, H2AJ, HACD4, HCAR1, HDAC11, HDGFL3, HERC6, HEY2, HHEX, HID1, HLA-F, HM13, HMBOX1, HORMAD1, HOXB2, HOXC11, HPN, HRCT1, HS6ST3, HSH2D, HSPB1, ID4, IFIT5, IFT43, IFT46, IGDCC3, IGF1R, IGF2BP1, IGFBP4, IGSF1, IGSF21, IGSF9B, IL17RD, IL17RE, IL20, IL20RA, IL36R, IL6ST, INAVA, INSYN2A, IQANK1, IQGAP2, IRS1, IRX1, ISG20, ITGB8, ITPK1, IVNS1ABP, JAKMIP3, JHY, JMJD8, JRKL, KAT6B, KCND3, KCNE4, KCNJ11, KCNK1, KCNK15, KCNK2, KCNMA1, KCNN4, KCNS3, KCTD6, KDM4B, KIAA2013, KIF12, KIF13B, KIF16B, KIF5C, KLF17, KMO, KNDC1, KRT14, KRT18, KRT24, KRT37, KRT6B, KRT7, LARGE2, LASP1, LBR, LCA5L, LCT, LEMD1, LEPROTL1, LFNG, LGALS3, LIMA1, LIMCH1, LIN28A, LINGO1, LMTK3, LMX1B, LONRF1, LRIG1, LRP2, LRP5, LRRC26, LRRFIP1, LRRN2, LRTM2, LRTOMT, LURAP1L, LYSMD2, LYZL2, MACROH2A2, MAGED2, MALL, MAP10, MAPK8IP1, MAPT, MAST4, MCCC2, MCF2L, MCRIP2, MDFI, MED16, MED24, MELTF, MGAM, MGMT, MGP, MGST1, MIEF1, MINDY4, MISP, MLPH, MMP17, MNX1, MOB3B, MOCOS, MOGAT2, MPHOSPH6, MPP2, MROH6, MRPL27, MRPL45, MRPL51, MRPS23, MRPS30, MRPS34, MRPS7, MS4A15, MSI2, MSMB, MSX2, MTAP, MUC1, MUC16, MUCL1, MYB, MYG1, MYO18B, MYT1, N4BP3, NAB2, NAF1, NALF1, NALF2, NAPA, NAT1, NBEA, NCOA7, NDRG1, NDUFB9, NDUFC2, NECAB3, NECTIN2, NEK9, NEO1, NEURL1, NFIC, NFIX, NHERF1, NHERF2, NHSL1, NIBAN1, NINJ1, NKAIN1, NKX3-1, NLRP6, NOSTRIN, NPY5R, NR2F6, NSD3, NSMCE1, NTN4, NTRK3, NUBP2, NUBPL, NUPR2, NXNL2, ODAD3, OGFOD3, OLAH, ORC3, ORMDL3, OSGIN1, OSR1, OTX1, P2RY2, PADI2, PALM, PARD6B, PAX2, PCDHA11, PCDHAC1, PCDHGA5, PCMTD2, PCSK6, PDE8B, PDHB, PELI1, PERP, PEX11A, PEX11B, PGGHG, PGR, PHF21B, PHGDH, PHGR1, PHKG1, PIGQ, PIGU, PIP, PIP4K2B, PKIB, PLAAT1, PLAAT2, PLAT, PLCD3, PLCG2, PLD1, PLEKHF2, PLPP5, PMEPA1, PMVK, PNPLA3, POLB, POLR1E, PON3, PPARGC1B, PPCS, PPDPF, PPM1H, PPM1J, PPP1CB, PPP1R14C, PPP1R1B, PPP1R37, PPP2R2A, PPP2R2C, PRAG1, PRDX3, PRELID3A, PREX1, PRICKLE1, PRKAA2, PRKACB, PRKCD, PRLH, PROM1, PRPF6, PRR15, PRR15L, PRTFDC1, PRXL2B, PTGER3, PTK7, PTPN14, PTPN2, PTPRN2, PTPRT, PWWP2B, PXDC1, PYDC1, PYGB, QDPR, QPRT, RAB11FIP1, RAB39B, RABEP1, RABL6, RAI2, RALGPS2, RAMP1, RANBP3L, RAPGEFL1, RARA, RASGRF1, RBM11, RCOR2, RDH10, REEP1, REEP6, RERG, RET, RHOB, RHOBTB2, RHOBTB3, RHOC, RIMBP2, RIMS2, RIMS4, RLBP1, RND1, RNF139, RNF145, RNF213, RNF217, RNF223, RPH3AL, RTN2, RTN4RL1, S100A14, S1PR3, S1PR5, SACK1A, SACK1B, SALL2, SAMD11, SAMD4A, SARAF, SCAMP4, SCCPDH, SCGB1D2, SCNN1A, SCUBE1, SCUBE2, SDC1, SDR16C5, SEC14L2, SEMA3B, SEMA3C, SERPINA11, SERPINA5, SERPINA6, SERPINB6, SEZ6, SFRP1, SFXN5, SGK3, SH3BGR, SH3GLB2, SH3RF2, SHC1, SHISA9, SIAH2, SIDT1, SIL1, SIX1, SKP1, SLC13A3, SLC19A2, SLC1A2, SLC25A12, SLC25A20, SLC25A37, SLC25A48, SLC26A3, SLC27A4, SLC28A1, SLC29A2, SLC2A10, SLC34A2, SLC35B1, SLC39A11, SLC39A6, SLC44A4, SLC46A1, SLC49A3, SLC5A1, SLC5A6, SLC6A4, SLC7A8, SLC9A2, SLCO3A1, SMARCE1, SMIM14, SMOC2, SMPD2, SMUG1, SNED1, SNRPN, SNX24, SNX25, SOD2, SORBS3, SORCS1, SORD, SOWAHA, SOX6, SOX9, SPATA18, SPATA20, SPCS1, SPDEF, SPINK4, SPOP, SREBF1, SRMS, SSH3, ST14, ST6GALNAC2, ST8SIA6, STAC2, STARD10, STARD13, STC2, STK16, STK26, STK32B, STMN3, STMND1, STX18, SULT2B1, SUMO2, SUPT4H1, SUSD3, SYAP1, SYBU, SYNGR2, SYT12, SYT17, SYT9, SYTL2, SYTL3, SYTL4, TACSTD2, TANGO2, TARBP2, TBC1D9, TBX3, TEKT5, TENT5B, TESMIN, TFAP2B, TFF1, TFF3, TGFBR3, TGM3, THSD4, TJP3, TKFC, TLE3, TMBIM6, TMC5, TMEM132A, TMEM132E, TMEM141, TMEM178B, TMEM210, TMEM229B, TMEM45B, TMEM63C, TMEM86A, TMEM9B, TMPRSS2, TOB1, TOM1, TOP6BL, TOR2A, TOX3, TPD52L1, TPRG1, TRDMT1, TRERF1, TRIL, TRIM47, TRIM58, TRPV6, TSC22D3, TSKU, TSPAN1, TTC39A, TTC6, TTC7A, TTC8, TTC9, TUBA3D, TUBA3E, TXN2, UBTD2, UBXN10, UBXN8, UCP2, UNC5A, UQCR11, UQCRQ, VMA12, VXN, WFS1, WIF1, WLS, WWP1, YBX3, ZBTB16, ZBTB18, ZBTB42, ZBTB7A, ZBTB7C, ZC2HC1A, ZER1, ZFP36L1, ZIC2, ZNF18, ZNF296, ZNF329, ZNF350, ZNF365, ZNF439, ZNF467, ZNF516, ZNF552, ZNF608, ZPLD1
